Gene lists read by software from the paper's tables and supplementary files (Rummagene). Names were converted to human gene symbols, whatever the organism studied; row order is not kept.

Genes (13): ITGAE, FOXP3, PECAM1, CD80, CD44, BST1, CCR7, CD19, CD4, PTPRC, ENTPD1, CD86, CD40
Column: 41467_2024_49873_MOESM1_ESM.pdf-4-Target

Genes (6): PTPRC, CCL19, LYVE1, PDPN, CD4, PECAM1
Column: 41467_2024_49873_MOESM1_ESM.pdf-6-Target

Paper: PMC11217506
